Source: Rummagene, which extracts columns of genes from supplementary tables. Genes are given as human symbols even where the study used another organism, and not in the table's order.

Genes (390): ACER3, ACTR3, ADAM10, AGPAT5, AK2, ALG5, ALOX5AP, ANP32B, AP1S2, APLP2, APOBEC1, APOBR, APOE, APP, ARHGDIB, ARPC1B, ATP1A1, ATP2A2, ATP5F1B, ATP5F1C, ATP8A1, B4GALT1, BCAP29, BOLA2, BST2, BTF3, C3AR1, C5AR1, CACYBP, CALM1, CAPRIN1, CAPZA2, CASP1, CBX5, CCDC47, CCDC86, CCL2, CCL5, CCND1, CCNL1, CCNL2, CCT5, CCT6A, CCT8, CD14, CD244, CD300LF, CD302, CD52, CD63, CD72, CD74, CEBPB, CEPT1, CFL1, CHD4, CHMP2A, CLEC2D, CLEC5A, COX5B, COX6A1, COX6B1, COX7B, COX8A, COXFA4, CP, CPD, CRELD2, CSDE1, CSF2RA, CTSC, CTSH, CTSL, CTSZ, CXCL16, CYBA, CYBB, DAB2, DDIT4, DDOST, DDX21, DDX24, DENR, DHX9, DNAJA1, DNAJB11, DNAJC3, DNM1L, DRAM2, DST, EEF1A1, EEF1B2, EEF1G, EHD1, EIF2AK2, EIF2S1, EIF2S2, EIF3A, EIF3E, EIF4A1, EIF4G1, EIF5A, ELL2, EMP3, ENO1, EPRS1, ETF1, FAM111A, FCGR1A, FGR, FILIP1L, FKBP5, FLNA, FMNL2, FTH1, FTSJ3, FXYD5, FYB1, GALNT7, GBP7, GCNT1, GCNT2, GGNBP2, GNL3, GOLGA4, GPATCH4, GPR65, GPR84, GPX1, GRIPAP1, GTF2F1, GUSB, HACD2, HCAR2, HCK, HEBP1, HERPUD1, HINT1, HLA-A, HNRNPAB, HNRNPU, HSD17B12, HSP90AA1, HSP90AB1, HSPA4, HSPA5, HSPA8, HSPA9, HSPD1, HSPE1, ID2, IER2, IER3, IFI30, IFIH1, IFITM3, IGSF6, IL15RA, IL1B, IL2RG, IMMT, IRF9, ISG15, ITGB1, KLF13, KNOP1, LACC1, LARS1, LAT2, LCP1, LCP2, LDHA, LGALS3BP, LILRB4, LRPAP1, LRRC25, LRRFIP1, LSM6, LUZP1, LYN, LYST, M6PR, MAN2A1, MANF, MAP3K8, MARCKSL1, MARCO, MCL1, MCTP1, METTL1, MGAT2, MIA2, MIA3, MILR1, MMP14, MORC3, MRPL33, MRPS10, MSN, MSR1, MT-CO1, MT-ND1, MT-ND5, MTHFD2, MYBBP1A, MYO9A, N4BP1, NAA25, NAAA, NCF1, NDUFA12, NEDD8, NEMF, NFE2L1, NFKBIA, NFKBIZ, NIN, NKTR, NLRP3, NME1, NOLC1, NOP14, NOP56, NOP58, NPM1, NUCB2, NUCLEOLIN, NUFIP2, OGFRL1, P4HB, PA2G4, PABPC1, PARP14, PDIA3, PDIA4, PDIA6, PELI1, PFN1, PILRA, PITPNA, PKM, PLA2G4A, PLEK, POSTN, PPIB, PPP1R21, PRDX1, PRDX5, PSMA6, PSMA7, PSMC1, PSMC2, PSMC3, PSMC5, PSMD12, PSMD14, PSMD4, PSME1, PSME2, PTPN1, PTPN6, PTPRC, PYHIN1, RAB32, RACK1, RAN, RANBP1, RANBP2, RARS1, RASSF4, RBM26, RBPJ, RIPOR2, RNF149, RNF169, RNPEP, RPF2, RPL10A, RPL13A, RPL14, RPL22, RPL22L1, RPL26, RPL3, RPL32, RPL35, RPL38, RPL4, RPL41, RPL6, RPL8, RPLP0, RPLP2, RPN1, RPN2, RPS11, RPS15A, RPS18, RPS19, RPS2, RPS20, RPS25, RPS26, RPS27L, RPS3, RPS4X, RPS5, RPS7, RPS8, RPS9, RPSA, RRBP1, RRS1, RTCB, RTP4, SAMD9L, SAMHD1, SDAD1, SDC4, SDF2L1, SEC61B, SELENOS, SERBP1, SERP1, SET, SHISA5, SKAP2, SLA, SLC25A5, SLC31A2, SLC39A14, SLC3A2, SLFN5, SLK, SMARCAD1, SMC1A, SNRPD3, SNX1, SNX10, SOAT1, SOCS3, SOD2, SP100, SPCS2, SPINT1, SRGN, SSR2, SSR4, STAT1, STIP1, SYNCRIP, TAF1D, TAGLN2, TANK, TARS1, TCP1, TET2, TGFBI, THRAP3, TLN1, TLR2, TM9SF3, TMED10, TMED5, TMED9, TMEM167A, TNF, TNIP2, TOMM70, TPD52, TPM4, TPR, TRIP11, TSPO, TUBB, TXNRD1, UBA52, UBE2K, UQCRQ, UTP14A, VARS1, VPS13C, WDR3, WDR43, WNK1, XAF1, XBP1, XRN2, YBX1, ZBP1
Column: mmc4.xlsx-Sheet1-Subacute_LPS_Microglia

Genes (362): ACER3, ACTR3, ADAM10, AGPAT5, AK2, ALG5, ALOX5AP, ANP32B, AP1S2, APLP2, APOBR, APOE, APP, ARHGDIB, ARPC1B, ATP1A1, ATP2A2, ATP8A1, B4GALT1, BCAP29, BST2, BTF3, C3AR1, C5AR1, CACYBP, CALM1, CAPRIN1, CAPZA2, CBX5, CCDC47, CCDC86, CCL2, CCL5, CCND1, CCNL1, CCNL2, CCT5, CCT6A, CCT8, CD14, CD244, CD300LF, CD302, CD52, CD63, CD72, CD74, CEBPB, CEPT1, CFL1, CHD4, CHMP2A, CLEC2D, CLEC5A, COX6B1, COX7B, COX8A, COXFA4, CP, CPD, CRELD2, CSDE1, CTSC, CTSH, CTSL, CTSZ, CXCL16, CYBB, DAB2, DDIT4, DDOST, DDX21, DDX24, DENR, DHX9, DNAJA1, DNAJB11, DNAJC3, DNM1L, DRAM2, DST, EEF1A1, EEF1B2, EEF1G, EHD1, EIF2AK2, EIF2S1, EIF2S2, EIF3A, EIF3E, EIF4A1, EIF4G1, EIF5A, ELL2, EMP3, ENO1, EPRS1, ETF1, FAM111A, FGR, FILIP1L, FKBP5, FLNA, FMNL2, FTH1, FTSJ3, FXYD5, GALNT7, GCNT1, GCNT2, GGNBP2, GNL3, GOLGA4, GPATCH4, GPR65, GPR84, GPX1, GRIPAP1, GTF2F1, HCK, HEBP1, HERPUD1, HINT1, HNRNPAB, HNRNPU, HSD17B12, HSP90AA1, HSP90AB1, HSPA4, HSPA5, HSPA8, HSPA9, HSPD1, HSPE1, ID2, IER2, IER3, IFI30, IFIH1, IGSF6, IL15RA, IL1B, IL2RG, IMMT, IRF9, ISG15, ITGB1, KLF13, KNOP1, LACC1, LARS1, LAT2, LCP1, LCP2, LDHA, LGALS3BP, LILRB4, LRPAP1, LRRC25, LRRFIP1, LSM6, LUZP1, LYN, LYST, M6PR, MAN2A1, MANF, MAP3K8, MARCKSL1, MARCO, MCL1, MCTP1, METTL1, MGAT2, MIA3, MILR1, MMP14, MORC3, MRPL33, MRPS10, MSN, MSR1, MT-ND1, MT-ND5, MTHFD2, MYBBP1A, MYO9A, N4BP1, NAA25, NAAA, NCF1, NDUFA12, NEDD8, NEMF, NFE2L1, NFKBIA, NFKBIZ, NIN, NKTR, NLRP3, NME1, NOLC1, NOP14, NOP56, NOP58, NPM1, NUCB2, NUCLEOLIN, NUFIP2, OGFRL1, P4HB, PA2G4, PABPC1, PARP14, PDIA3, PDIA4, PDIA6, PELI1, PFN1, PILRA, PITPNA, PKM, PLA2G4A, PLEK, PPIB, PPP1R21, PRDX1, PRDX5, PSMA6, PSMA7, PSMC1, PSMC2, PSMC3, PSMC5, PSMD12, PSMD14, PSMD4, PSME1, PSME2, PTPN1, PTPN6, PTPRC, PYHIN1, RAB32, RAN, RANBP1, RARS1, RASSF4, RBM26, RBPJ, RNF149, RNF169, RNPEP, RPF2, RPL10A, RPL13A, RPL14, RPL22, RPL22L1, RPL26, RPL3, RPL32, RPL35, RPL38, RPL4, RPL41, RPL6, RPL8, RPLP0, RPLP2, RPN1, RPN2, RPS11, RPS15A, RPS18, RPS19, RPS2, RPS20, RPS25, RPS26, RPS27L, RPS3, RPS4X, RPS5, RPS7, RPS8, RPS9, RPSA, RRBP1, RRS1, RTCB, RTP4, SAMD9L, SAMHD1, SDAD1, SDF2L1, SEC61B, SERBP1, SERP1, SET, SHISA5, SKAP2, SLA, SLC25A5, SLC31A2, SLC39A14, SLC3A2, SLFN5, SLK, SMARCAD1, SMC1A, SNRPD3, SNX1, SNX10, SOAT1, SOCS3, SOD2, SP100, SPCS2, SPINT1, SRGN, SSR2, SSR4, STAT1, STIP1, SYNCRIP, TAF1D, TAGLN2, TANK, TARS1, TCP1, TET2, TGFBI, THRAP3, TLN1, TLR2, TM9SF3, TMED10, TMED5, TMED9, TNF, TNIP2, TPD52, TPM4, TPR, TRIP11, TSPO, TXNRD1, UBA52, UBE2K, UQCRQ, UTP14A, VARS1, VPS13C, WDR3, WDR43, WNK1, XAF1, XBP1, XRN2, YBX1, ZBP1
Column: mmc4.xlsx-Sheet1-Unnamed_22

Genes (366): ACER3, ACTR3, ADAM10, AGPAT5, AK2, ALG5, ALOX5AP, ANP32B, AP1S2, APLP2, APOBR, APOE, APP, ARHGDIB, ARPC1B, ATP1A1, ATP2A2, ATP8A1, B4GALT1, BCAP29, BST2, BTF3, C3AR1, C5AR1, CACYBP, CALM1, CAPRIN1, CAPZA2, CASP1, CBX5, CCDC47, CCDC86, CCL2, CCL5, CCND1, CCNL1, CCNL2, CCT5, CCT6A, CCT8, CD14, CD244, CD300LF, CD302, CD52, CD63, CD72, CD74, CEBPB, CEPT1, CFL1, CHD4, CHMP2A, CLEC2D, CLEC5A, COX5B, COX6B1, COX7B, COX8A, COXFA4, CP, CPD, CRELD2, CSDE1, CTSC, CTSH, CTSL, CTSZ, CXCL16, CYBB, DAB2, DDIT4, DDOST, DDX21, DDX24, DENR, DHX9, DNAJA1, DNAJB11, DNAJC3, DNM1L, DRAM2, DST, EEF1A1, EEF1B2, EEF1G, EHD1, EIF2AK2, EIF2S1, EIF2S2, EIF3A, EIF3E, EIF4A1, EIF4G1, EIF5A, ELL2, EMP3, ENO1, EPRS1, ETF1, FAM111A, FGR, FILIP1L, FKBP5, FLNA, FMNL2, FTH1, FTSJ3, FXYD5, GALNT7, GCNT1, GCNT2, GGNBP2, GNL3, GOLGA4, GPATCH4, GPR65, GPR84, GPX1, GRIPAP1, GTF2F1, GUSB, HCK, HEBP1, HERPUD1, HINT1, HNRNPAB, HNRNPU, HSD17B12, HSP90AA1, HSP90AB1, HSPA4, HSPA5, HSPA8, HSPA9, HSPD1, HSPE1, ID2, IER2, IER3, IFI30, IFIH1, IGSF6, IL15RA, IL1B, IL2RG, IMMT, IRF9, ISG15, ITGB1, KLF13, KNOP1, LACC1, LARS1, LAT2, LCP1, LCP2, LDHA, LGALS3BP, LILRB4, LRPAP1, LRRC25, LRRFIP1, LSM6, LUZP1, LYN, LYST, M6PR, MAN2A1, MANF, MAP3K8, MARCKSL1, MARCO, MCL1, MCTP1, METTL1, MGAT2, MIA3, MILR1, MMP14, MORC3, MRPL33, MRPS10, MSN, MSR1, MT-ND1, MT-ND5, MTHFD2, MYBBP1A, MYO9A, N4BP1, NAA25, NAAA, NCF1, NDUFA12, NEDD8, NEMF, NFE2L1, NFKBIA, NFKBIZ, NIN, NKTR, NLRP3, NME1, NOLC1, NOP14, NOP56, NOP58, NPM1, NUCB2, NUCLEOLIN, NUFIP2, OGFRL1, P4HB, PA2G4, PABPC1, PARP14, PDIA3, PDIA4, PDIA6, PELI1, PFN1, PILRA, PITPNA, PKM, PLA2G4A, PLEK, PPIB, PPP1R21, PRDX1, PRDX5, PSMA6, PSMA7, PSMC1, PSMC2, PSMC3, PSMC5, PSMD12, PSMD14, PSMD4, PSME1, PSME2, PTPN1, PTPN6, PTPRC, PYHIN1, RAB32, RAN, RANBP1, RANBP2, RARS1, RASSF4, RBM26, RBPJ, RNF149, RNF169, RNPEP, RPF2, RPL10A, RPL13A, RPL14, RPL22, RPL22L1, RPL26, RPL3, RPL32, RPL35, RPL38, RPL4, RPL41, RPL6, RPL8, RPLP0, RPLP2, RPN1, RPN2, RPS11, RPS15A, RPS18, RPS19, RPS2, RPS20, RPS25, RPS26, RPS27L, RPS3, RPS4X, RPS5, RPS7, RPS8, RPS9, RPSA, RRBP1, RRS1, RTCB, RTP4, SAMD9L, SAMHD1, SDAD1, SDF2L1, SEC61B, SERBP1, SERP1, SET, SHISA5, SKAP2, SLA, SLC25A5, SLC31A2, SLC39A14, SLC3A2, SLFN5, SLK, SMARCAD1, SMC1A, SNRPD3, SNX1, SNX10, SOAT1, SOCS3, SOD2, SP100, SPCS2, SPINT1, SRGN, SSR2, SSR4, STAT1, STIP1, SYNCRIP, TAF1D, TAGLN2, TANK, TARS1, TCP1, TET2, TGFBI, THRAP3, TLN1, TLR2, TM9SF3, TMED10, TMED5, TMED9, TNF, TNIP2, TPD52, TPM4, TPR, TRIP11, TSPO, TXNRD1, UBA52, UBE2K, UQCRQ, UTP14A, VARS1, VPS13C, WDR3, WDR43, WNK1, XAF1, XBP1, XRN2, YBX1, ZBP1
Column: mmc4.xlsx-Sheet1-Unnamed_23

Genes (47): ACADVL, ACOT11, ADM, ADRB1, ADRB2, APPL2, ATP2B1, CASP8, CDH8, CIDEA, CIRBP, CXCL10, DNAJC3, EIF2AK3, EIF2AK4, FOS, FOXO1, GMPR, HSP90AA1, HSPA2, HSPD1, LPL, LRP11, METRNL, MT-CO2, NFE2L1, NFKBIA, P2RX3, PCSK1N, PLAC8, PPARG, PPARGC1A, PRKAA1, RNF34, SAXO1, SLC25A27, SLC27A1, SLC9A1, THRA, TMEM135, TRPA1, TRPM8, UCP1, UCP2, UCP3, VGF, ZNF516
Column: mmc4.xlsx-Sheet1-GO_Response_to_Cold

Genes (42): ACADVL, ACOT11, ADM, ADRB1, ADRB2, APPL2, ATP2B1, CASP8, CDH8, CIDEA, CIRBP, CXCL10, DNAJC3, EIF2AK3, EIF2AK4, FOS, FOXO1, GMPR, HSP90AA1, HSPA2, HSPD1, LPL, LRP11, METRNL, NFE2L1, NFKBIA, PCSK1N, PLAC8, PPARG, PRKAA1, RNF34, SAXO1, SLC25A27, SLC27A1, SLC9A1, THRA, TMEM135, TRPM8, UCP2, UCP3, VGF, ZNF516
Column: mmc4.xlsx-Sheet1-Unnamed_25; mmc4.xlsx-Sheet1-Unnamed_26

Genes (159): ADAM8, AGER, AGT, AIM2, ALK, AMH, APP, AR, ARHGEF2, BCL10, BTK, CAMK2A, CAPN3, CARD11, CARD14, CARD16, CARM1, CAT, CAV1, CD36, CD40, CD40LG, CFLAR, CHUK, CIB1, CLOCK, CLU, CRNN, CTH, CX3CL1, CX3CR1, DDRGK1, DHX33, DHX9, EDA, EDA2R, EIF2AK2, ERC1, FER, FLOT1, FLOT2, GREM1, HSPA1A, HSPA1B, ICAM1, IKBKB, IKBKG, IL18, IL18R1, IL18RAP, IL1B, IL1RAP, INS, IRAK1, IRAK2, IRAK3, ITGB2, KRAS, LAMTOR5, LGALS9, LRRFIP1, LTF, MALT1, MAP3K13, MAP3K7, MID2, MTDH, MTPN, MYD88, NFKB1, NFKB2, NLRC4, NLRP3, NOD1, NOD2, NPM1, NTRK1, PIDD1, PLA2G1B, PRDX3, PRKCB, PRKCH, PRKCI, PRKCQ, PRKCZ, PRKD1, PRKD2, PSMA6, PYCARD, RAB7B, RBCK1, RELA, RHEBL1, RIPK1, RIPK2, RIPK3, RIPK4, RNF25, RNF31, ROR1, RPS27A, RPS3, RPS6KA4, RPS6KA5, RTKN2, S100A12, S100A8, S100A9, SLCO3A1, SPHK1, STAT3, TAB1, TAB2, TAB3, TERF2IP, TFRC, TICAM1, TIRAP, TLR2, TLR3, TLR4, TLR6, TLR9, TNF, TNFRSF11A, TNFSF11, TNFSF18, TRADD, TRAF1, TRAF2, TRAF5, TRAF6, TRAPPC9, TRIM13, TRIM14, TRIM15, TRIM21, TRIM22, TRIM25, TRIM27, TRIM32, TRIM34, TRIM37, TRIM38, TRIM5, TRIM52, TRIM6, TRIM62, TRIM68, TRIM8, TRIML1, TRIML2, UBA52, UBB, UBC, UBE2N, UBE2V1, WNT5A, ZBTB7A
Column: mmc4.xlsx-Sheet1-GO_NF-kB_Activation

Genes (145): ADAM8, AGER, AIM2, ALK, AMH, APP, AR, ARHGEF2, BCL10, BTK, CAMK2A, CAPN3, CARD11, CARD14, CARD16, CARM1, CAT, CAV1, CD36, CD40, CD40LG, CFLAR, CHUK, CIB1, CLOCK, CLU, CTH, CX3CL1, CX3CR1, DDRGK1, DHX33, DHX9, EDA, EDA2R, EIF2AK2, ERC1, FER, FLOT1, FLOT2, GREM1, HSPA1A, ICAM1, IKBKB, IKBKG, IL18, IL18R1, IL1B, IL1RAP, IRAK1, IRAK2, IRAK3, ITGB2, KRAS, LAMTOR5, LRRFIP1, MALT1, MAP3K13, MAP3K7, MID2, MTDH, MTPN, MYD88, NFKB1, NLRC4, NLRP3, NOD1, NOD2, NPM1, PIDD1, PLA2G1B, PRDX3, PRKCB, PRKCH, PRKCI, PRKCQ, PRKCZ, PRKD2, PSMA6, PYCARD, RAB7B, RBCK1, RELA, RHEBL1, RIPK1, RIPK2, RIPK3, RIPK4, RNF25, RNF31, ROR1, RPS27A, RPS3, RPS6KA4, RPS6KA5, RTKN2, S100A12, S100A8, S100A9, SLCO3A1, SPHK1, STAT3, TAB1, TAB2, TAB3, TERF2IP, TFRC, TICAM1, TIRAP, TLR2, TLR3, TLR4, TLR6, TLR9, TNF, TNFRSF11A, TNFSF11, TRADD, TRAF1, TRAF2, TRAF5, TRAF6, TRAPPC9, TRIM13, TRIM14, TRIM21, TRIM22, TRIM25, TRIM27, TRIM32, TRIM37, TRIM38, TRIM5, TRIM52, TRIM6, TRIM62, TRIM68, TRIM8, TRIML2, UBA52, UBB, UBC, UBE2N, UBE2V1, WNT5A, ZBTB7A
Column: mmc4.xlsx-Sheet1-Unnamed_28

Genes (147): ADAM8, AGER, AIM2, ALK, AMH, APP, AR, ARHGEF2, BCL10, BTK, CAMK2A, CAPN3, CARD11, CARD14, CARD16, CARM1, CAT, CAV1, CD36, CD40, CD40LG, CFLAR, CHUK, CIB1, CLOCK, CLU, CTH, CX3CL1, CX3CR1, DDRGK1, DHX33, DHX9, EDA, EDA2R, EIF2AK2, ERC1, FER, FLOT1, FLOT2, GREM1, HSPA1A, ICAM1, IKBKB, IKBKG, IL18, IL18R1, IL1B, IL1RAP, IRAK1, IRAK2, IRAK3, ITGB2, KRAS, LAMTOR5, LGALS9, LRRFIP1, MALT1, MAP3K13, MAP3K7, MID2, MTDH, MTPN, MYD88, NFKB1, NFKB2, NLRC4, NLRP3, NOD1, NOD2, NPM1, PIDD1, PLA2G1B, PRDX3, PRKCB, PRKCH, PRKCI, PRKCQ, PRKCZ, PRKD2, PSMA6, PYCARD, RAB7B, RBCK1, RELA, RHEBL1, RIPK1, RIPK2, RIPK3, RIPK4, RNF25, RNF31, ROR1, RPS27A, RPS3, RPS6KA4, RPS6KA5, RTKN2, S100A12, S100A8, S100A9, SLCO3A1, SPHK1, STAT3, TAB1, TAB2, TAB3, TERF2IP, TFRC, TICAM1, TIRAP, TLR2, TLR3, TLR4, TLR6, TLR9, TNF, TNFRSF11A, TNFSF11, TRADD, TRAF1, TRAF2, TRAF5, TRAF6, TRAPPC9, TRIM13, TRIM14, TRIM21, TRIM22, TRIM25, TRIM27, TRIM32, TRIM37, TRIM38, TRIM5, TRIM52, TRIM6, TRIM62, TRIM68, TRIM8, TRIML2, UBA52, UBB, UBC, UBE2N, UBE2V1, WNT5A, ZBTB7A
Column: mmc4.xlsx-Sheet1-Unnamed_29

Genes (136): ACKR4, ACOD1, APOLD1, ARC, ARF4, ARHGEF3, ARIH1, ATF3, BCL3, BDNF, BHLHE40, BTG2, CCL2, CCL3, CCL5, CCN1, CCN2, CCRL2, CD69, CD83, CEBPB, CEBPD, CLEC4E, CREM, CSF2, CSRNP1, CXCL1, CXCL10, CXCL11, CXCL2, DUSP1, DUSP2, DUSP5, DUSP6, EGR1, EGR2, EGR3, EGR4, F3, FBXO33, FLG, FOS, FOSB, FOSL1, FOSL2, GADD45B, GADD45G, GBP2, GDF15, GEM, HBEGF, HES1, HOMER1, ICAM1, ID2, IER2, IER3, IER5, IFIT1, IFIT2, IFIT3, IFNB1, IKBKE, IL10, IL12B, IL1A, IL1B, IL23A, IL6, INHBA, IRF1, JUN, JUNB, JUND, KLF10, KLF2, KLF6, LDLR, MAFF, MAP3K8, MARCKSL1, MBNL2, MCL1, MMP13, MYC, NCOA7, NFIB, NFKBIA, NFKBID, NFKBIZ, NOCT, NPAS4, NPTX2, NR4A1, NR4A2, NR4A3, NRN1, NUP98, PCDH8, PELI1, PER1, PER2, PIAS1, PIM1, PLAT, PLAU, PLK2, PMAIP1, PPP1R15A, PTGS2, RASD1, RCAN1, RGS1, RGS2, RHEB, SERPINE1, SGK1, SIK1, SLC2A3, SOCS3, SOD2, SRF, THBS1, TLR2, TNF, TNFAIP3, TNFSF9, TRAF1, TRIB1, TSC22D1, TXNIP, VCAM1, WEE1, ZFP36, ZFP36L1, ZFP36L2
Column: mmc4.xlsx-Sheet1-Immediate_Early_Genes

Genes (127): ACKR4, ACOD1, APOLD1, ARF4, ARHGEF3, ARIH1, ATF3, BCL3, BDNF, BHLHE40, BTG2, CCL2, CCL3, CCL5, CCRL2, CD69, CD83, CEBPB, CEBPD, CLEC4E, CREM, CSRNP1, CXCL1, CXCL10, CXCL11, DUSP1, DUSP2, DUSP5, DUSP6, EGR1, EGR2, EGR3, EGR4, F3, FBXO33, FLG, FOS, FOSB, FOSL1, FOSL2, GADD45B, GADD45G, GDF15, GEM, HBEGF, HES1, HOMER1, ICAM1, ID2, IER2, IER3, IER5, IFIT1, IFIT2, IFIT3, IFNB1, IKBKE, IL10, IL12B, IL1A, IL1B, IL23A, IL6, INHBA, IRF1, JUN, JUNB, JUND, KLF10, KLF2, KLF6, LDLR, MAFF, MAP3K8, MARCKSL1, MBNL2, MCL1, MYC, NCOA7, NFIB, NFKBIA, NFKBID, NFKBIZ, NOCT, NPTX2, NR4A1, NR4A2, NR4A3, NRN1, NUP98, PELI1, PER1, PER2, PIAS1, PIM1, PLAT, PLAU, PLK2, PMAIP1, PPP1R15A, PTGS2, RASD1, RCAN1, RGS1, RGS2, RHEB, SERPINE1, SGK1, SIK1, SLC2A3, SOCS3, SOD2, SRF, THBS1, TLR2, TNF, TNFAIP3, TNFSF9, TRAF1, TRIB1, TSC22D1, TXNIP, VCAM1, WEE1, ZFP36, ZFP36L1, ZFP36L2
Column: mmc4.xlsx-Sheet1-Unnamed_31

Genes (128): ACKR4, ACOD1, APOLD1, ARF4, ARHGEF3, ARIH1, ATF3, BCL3, BDNF, BHLHE40, BTG2, CCL2, CCL3, CCL5, CCRL2, CD69, CD83, CEBPB, CEBPD, CLEC4E, CREM, CSRNP1, CXCL1, CXCL10, CXCL11, DUSP1, DUSP2, DUSP5, DUSP6, EGR1, EGR2, EGR3, EGR4, F3, FBXO33, FLG, FOS, FOSB, FOSL1, FOSL2, GADD45B, GADD45G, GDF15, GEM, HBEGF, HES1, HOMER1, ICAM1, ID2, IER2, IER3, IER5, IFIT1, IFIT2, IFIT3, IFNB1, IKBKE, IL10, IL12B, IL1A, IL1B, IL23A, IL6, INHBA, IRF1, JUN, JUNB, JUND, KLF10, KLF2, KLF6, LDLR, MAFF, MAP3K8, MARCKSL1, MBNL2, MCL1, MYC, NCOA7, NFIB, NFKBIA, NFKBID, NFKBIZ, NOCT, NPTX2, NR4A1, NR4A2, NR4A3, NRN1, NUP98, PCDH8, PELI1, PER1, PER2, PIAS1, PIM1, PLAT, PLAU, PLK2, PMAIP1, PPP1R15A, PTGS2, RASD1, RCAN1, RGS1, RGS2, RHEB, SERPINE1, SGK1, SIK1, SLC2A3, SOCS3, SOD2, SRF, THBS1, TLR2, TNF, TNFAIP3, TNFSF9, TRAF1, TRIB1, TSC22D1, TXNIP, VCAM1, WEE1, ZFP36, ZFP36L1, ZFP36L2
Column: mmc4.xlsx-Sheet1-Unnamed_32

Genes (524): ADAMTS4, ADAP1, ADGRE5, ADM, ADRA2A, AFF4, AGO2, AHI1, AK1, AKAP12, AKR1E2, AMPD2, ANKAR, ANKRD34A, ANKRD42, ANKRD49, ANKRD9, ANKS1B, AREG, ARF6, ARG2, ARHGAP26, ARHGEF1, ARL4A, ARL4D, ARL5B, ARMCX4, ARRDC3, ARRDC4, ASXL1, ATF3, ATG9B, ATOH7, ATPSCKMT, ATXN7L2, BAG3, BAMBI, BCL2A1, BCL6, BCL6B, BEX2, BHLHE40, BICRA, BIRC3, BLZF1, BRD2, BRF1, BTG1, BTG2, C1GALT1C1, CACNA1G, CAGE1, CAMK2N1, CAMKK1, CASP5, CATIP, CBLN3, CBX4, CCDC9, CCL3, CCL5, CCNE1, CCNH, CCNL1, CCZ1, CD5L, CD7, CD83, CDADC1, CDC42EP4, CDC6, CDK16, CDKL2, CDKN1A, CDV3, CENPN, CEP250, CETN2, CHMP3, CHRNE, CIART, CITED4, CKAP2, CKS2, CLCN2, CNGA4, CNTROB, CSF1, CSNK1G2, CSRNP1, CTH, CXCL8, CYB5D2, DCAF4L1, DDIT3, DDN, DDX3X, DDX3Y, DES, DHRS9, DLGAP4, DLL1, DNAJA4, DNAJB1, DNAJB4, DNAJB5, DNAJC27, DNTTIP2, DOCK3, DPH3, DPY19L4, DRC8, DRC9, DSEL, DTNB, DUSP1, DUSP10, DUSP2, DUSP5, DYNLT3, DYRK3, EDEM1, EDN1, EFNB1, EFNB2, EGR2, EGR3, EHBP1L1, EHD1, EIF5, EMD, ENAH, EPHA1, EPM2AIP1, EPOP, EREG, ERP29, ERRFI1, ETV2, EVI2B, EXOC8, EXT1, EXTL1, FAM171A2, FAM193B, FAM53C, FBRS, FBXL19, FGF11, FILIP1L, FKBPL, FMO4, FN1, FNDC3B, FOS, FOSB, FOSL2, FOXJ1, FZD5, G0S2, GADD45A, GADD45B, GADD45G, GALC, GALE, GARIN4, GIGYF1, GIMAP2, GLUL, GNA11, GPR137, GPR161, GPR183, GPR3, GPR84, GRIK5, GTF3C1, GTF3C4, GTPBP1, H2AC14, H2AC21, HBEGF, HEPACAM2, HES1, HES4, HES7, HEXIM1, HIC1, HIC2, HIVEP1, HK2, HMGB2, HNMT, HNRNPU, HOMER1, HOXB6, HPDL, HPGDS, HPS6, HSP90AA1, HSP90AB1, HSPA12B, HSPA5, HSPB1, HSPH1, ID1, ID2, ID3, IER3, IER5, IER5L, IFIT2, IFRD1, IFT81, IL1B, IL1RN, IL6, ING4, INHBA, IP6K1, IQCN, IRF4, IRGQ, ITPKA, ITPKC, ITPRIPL1, IZUMO1, JUN, JUNB, JUND, KCNJ2, KCTD11, KDM6B, KIAA1586, KIFC2, KLC2, KLF10, KLF11, KLF2, KLF4, KLF6, KLHL15, KPNA2, LDB1, LETM2, LFNG, LIF, LONRF3, LRRC10B, LRRC23, LRRC32, LRRIQ3, LSMEM1, LYZ, MAB21L3, MAFF, MAK, MAP1LC3A, MAP3K8, MAPK8IP1, MARK2, MAST2, MATCAP2, MCL1, MCMDC2, MEPCE, MFHAS1, MFSD2A, MIDN, MINDY1, MIS12, MLF1, MLLT1, MLLT6, MLXIP, MORC2, MPIG6B, MROH6, MT1X, MT3, MTHFD2, MTHFSD, MXD1, MYADM, MYD88, MYLIP, MYO19, MYO1G, NABP1, NAP1L5, NDUFB3, NDUFV2, NECAB1, NEDD9, NET1, NFIL3, NFKBIA, NFKBID, NFKBIZ, NKAPL, NKX3-1, NLGN2, NLRX1, NMT1, NOCT, NOTCH4, NPHP4, NR4A1, NR4A2, NR4A3, NRARP, NRG2, NRGN, NSUN6, NSUN7, NUAK2, NUP188, ODAD4, ODC1, OPRL1, ORC6, OSM, OSTC, OTUD1, PAK4, PARD6A, PATL1, PCF11, PCSK7, PER1, PFKM, PGBD4, PHF24, PHLDA1, PIGL, PIK3R3, PIM2, PINLYP, PIP5K1A, PKN3, PLA2G6, PLEK, PLEKHG1, PLEKHG2, PLEKHH3, PLK3, PLXNA4, PNMA1, PNP, POU3F1, PPM1N, PPP1R10, PPP1R12C, PPP1R13B, PPP1R15A, PPP1R15B, PRKCQ, PRR7, PRRT3, PTGER4, PTGS2, PTP4A1, PTPRCAP, PURB, PUS7L, RAB11FIP1, RARA, RASD1, RASGEF1B, RASGRP4, RASL11A, RASL11B, RBBP8, RBKS, RBM38, RCN3, RGCC, RGS1, RGS16, RGS2, RGS3, RLN3, RNASE4, RND3, RNF208, RNF227, RPS6KL1, RRAD, RRP12, RTL5, S100A8, S100A9, SAMD15, SCAF1, SCLT1, SCML1, SCX, SDR42E2, SEMA6C, SEPTIN9, SERPINE1, SERTAD1, SESN2, SGK1, SGSM2, SH3PXD2A, SIAH2, SIDT2, SLC10A1, SLC16A1, SLC20A1, SLC2A10, SLC2A3, SLC4A5, SLC6A8, SLC7A5, SLC8B1, SLC9A5, SNAP25, SNRPC, SOCS1, SOCS3, SOWAHC, SOX4, SOX8, SPAG1, SPAG4, SPIDR, SPIN4, SPRY1, SPRY4, SQLE, SRXN1, STIL, STK10, STK17B, STPG4, STYXL1, SULF2, SUV39H2, TAMALIN, TBCA, TCF7, TCFL5, TEAD3, TENT5A, TENT5C, TFRC, TGFB2, THAP9, THBS3, THOC3, TIFA, TIPARP, TLCD2, TLNRD1, TMEM253, TMEM88, TNF, TNFAIP2, TNFAIP3, TNFSF9, TNS2, TOB1, TOB2, TOMM34, TP53INP2, TRA2A, TRA2B, TRIM47, TRIM62, TSC22D1, TSC22D2, TSC22D3, TSPOAP1, TSPYL1, TSPYL2, TSPYL4, TSSK3, TTPAL, TUBA4A, TUBB1, TUFT1, UBB, UBE2S, UBTD1, UNC50, UNC79, USP20, USP36, VASH1, VASH2, VAV1, VCAN, VEGFA, VMA12, VSNL1, WDR74, WHRN, WTIP, XRRA1, YPEL5, ZBTB10, ZBTB22, ZC2HC1C, ZC3H12A, ZCCHC12, ZCCHC24, ZCCHC3, ZFP36, ZNF10, ZNF251, ZNF316, ZNF345, ZNF367, ZNF471, ZNF503, ZNF551, ZNF552, ZNF703, ZNF711, ZNF878, ZSCAN31, ZSWIM4
Column: mmc2.xlsx-Sheet1-Gene_ID
Caption: (538 genes showing a fold change of >|1.5| and false discovery rate of <0.05, **Table S1**)  Table S1. Differentially expressed genes, related to figures 2 and 4The 538 DEGs, showing a fold change of >|1.5| and false discovery rate of <0.05, are listed. The gene symbol identifier (Gene ID), the total number of counts detected (Total Counts), the values for the comparisons between conditions (cryopreserved versus fresh), the false discovery rate (FDR), ratio, and fold change are given. The least square mean (LSMean) of the normalized expression value for each gene cryopreserved and fresh cells is listed

Paper: PMC8044433 (part 2 of 2)
